Gene lists read by software from the paper's tables and supplementary files (Rummagene). Names were converted to human gene symbols, whatever the organism studied; row order is not kept.

Genes (6): RAD51B, XRCC3, RAD51C, XRCC2, SWSAP1, RAD51D
Column: genes-09-00629.nxml--RAD51_Paralog
Caption: knockout models for the five canonical RAD51 paralogs result in embryonic lethality (summarized in **Table 2**)  RAD51 paralog knockout mice and derived mouse embryonic fibroblast (MEF) phenotypesRAD51BRAD51CRAD51DXRCC2XRCC3SWSAP1

Paper: PMC6316741
